Paper: PMC12001568
Source: Rummagene, which extracts columns of genes from supplementary tables. Genes are given as human symbols even where the study used another organism, and not in the table's order.

Column: 12967_2025_Article_6465.nxml-Table_1-Gene
Genes (24): BRD10, TGFBR1, RERE, RBM17, CFAP68, CUEDC2, ELF1, RFC1, FARP2, SIK2, RFTN2, IL15RA, IL1R2, ATP1B3, AFG2A, SUFU, KLF3, TOM1L2, ABT1, CHP1, KRT15, RANBP6, CCDC116, PLCL1

Column: 12967_2025_6465_MOESM2_ESM.docx-11-Gene
Genes (61): SIPA1, HSPE1-MOB4, ARHGAP15, H1-6, IKZF2, NOS3, NDUFAF1, MOB4, CCDC116, PPP2R1B, ITGB8, RGL2, PLCL1, WDR46, JAZF1, HSPE1, SLC17A1, RARA, TAPBP, H1-2, THRA, SIK2, CD200R1L, HFE, EPB41L1, GLB1, YDJC, SLC25A46, KLF3, RFTN2, MED24, TRIM38, ANKRD44, HSPD1, RUNX3, FAM114A1, H4C3, PFDN6, H3C3, RERE, SF3B1, INO80, CFAP68, RELA, GPX6, GPX5, SLC17A3, BATF3, UBE2L3, TLR1, TMEM232, LPP, BNC2, FZD1, TLR6, SLC17A4, WIPF2, NEK6, MRPS31, TLR10, LAYN
